Gene lists read by software from the paper's tables and supplementary files (Rummagene). Names were converted to human gene symbols, whatever the organism studied; row order is not kept.

Genes (536): BLTP1, CLK2, PIK3C2A, RIC1, PIP5K1A, IL6, ZNF8, VMP1, HIVEP1, RNF44, AASDH, NBAS, SSH1, SETD1B, CLASRP, DBF4B, STX3, TBC1D8, ABCB8, MCM3AP, RNF146, RCOR3, GRSF1, LATS2, ATP1B3, CCDC142, ZNF212, CCDC82, NUDT17, TTLL11, USP42, NR4A2, TRIO, CCNT1, STAT2, GCFC2, ZNF839, ZNF300, FLAD1, SUCO, TOGARAM1, SHMT2, NT5DC3, DZIP1L, LRRC45, TUBB4B, YJU2B, TMEM131L, TRIM24, EHBP1, LPIN2, RHBDF1, KDM3A, FTH1, PRDM5, CC2D1A, COX7A2, COBL, CTTNBP2, PILRB, KIF23, MCC, SETD1A, TRERF1, STRIP2, IL20RB, SLX4, SNX9, RC3H1, CLK4, ZNF10, SIK1, CCNL2, RHEBL1, CHD2, PALB2, TTC19, ANKRD13D, CNOT8, LPCAT4, ULK3, UBE2V1, ZNF266, RBBP6, ARID1B, CCNYL1, GABRE, INO80, WDR62, PTEN, TAF1C, CLCN6, JAG1, GAA, GNB3, TROAP, VIPR1, ZNF800, KIAA0232, REV3L, STX1A, ZMYM1, PFKFB3, TTLL7, MARF1, AKAP10, CDYL, MAP3K8, NRP1, PAPOLG, ZNF331, EPC1, OXLD1, NBEAL2, PHF2, GUCD1, N4BP1, PRKCE, ASAP2, HIPK2, MED23, POGZ, CLK1, ARHGAP17, AFDN, ITSN2, EFNA1, TRAPPC14, POLG, GOLGA1, SH3TC1, KLHL24, CDKL5, NEK7, ARGLU1, SGSM2, RBM15, TRIP11, LRRC23, TNRC6A, PRP4K, TRA2A, UGGT2, TIA1, PTPN13, BEND6, AP5Z1, SENP5, GAPDH, SIRT7, RRAGB, IGF1R, MICAL1, CDK7, USP40, KDM2A, CACHD1, TLE4, ARMCX2, TESK1, TTC23, MAN2A2, ZEB1, ZBTB49, GNPTG, LRCH4, CREBZF, CROCC, PTPN21, ATXN7L2, ENOSF1, PER2, POLM, CCNT2, NAA60, HJURP, SASH1, TAF8, LRIG3, SYDE2, DCUN1D2, ABL2, PHC3, CTSA, HLA-F, ZNF623, ASXL1, SPTLC2, UBN2, PLCB4, ATOSA, ZNF250, ZNF827, KDM6A, ZBTB38, PMAIP1, YEATS2, CARNMT1, ZNF239, C2orf42, COQ4, HPS4, ADAMTS5, MPST, PIF1, CDKN2AIP, RIMKLB, ZNF721, TMEM94, SLC22A15, ADARB1, ZBED5, ROR2, PABPC1L, PPRC1, SAMD4B, AFTPH, TBC1D23, EIF4B, STRN3, REXO1, MED17, WDR90, ZBTB41, USP34, ADGRB2, CBX4, EML3, TYK2, CCNL1, FOXK2, ZNF44, CCDC163, BCAP31, HECTD2, RPP25L, ATP13A1, INTS8, CLK3, UBE2H, MANBA, THOC6, COA6, APC, ST7, KPNA5, ZNF2, MLLT10, DENND5B, CHTF18, MZF1, CEP295, ZNF462, EIF4A2, GATA2, GEM, ZNF202, GIN1, YWHAE, JMJD1C, ARID5B, FBXO46, ZNF692, APBA3, ABCC3, NR4A1, MEIS1, RND3, EBF1, YPEL5, NKTR, PCF11, WDFY3, WDSUB1, LTBP2, TET2, CELSR3, MAD1L1, BPTF, BCL6, MBTD1, DLG4, DENND3, LMBR1L, SPECC1L, TBX3, TLE3, ZNF600, LIMK2, LENG8, CAMTA2, REL, SIPA1L1, SESN2, CEP135, ZNF557, ARPC4, FBXO32, SYNCRIP, SDR39U1, CDK10, ANGEL2, LUC7L, CEP350, BRD2, LRIG2, MTOR, LRCH1, RASAL2, RPS18, OGT, SIGMAR1, ATF3, FAM13A, IGFN1, OSMR, HROB, RAPGEF2, C11orf68, FAM24B, SETD4, ST3GAL1, SPEN, ZNF7, RALGAPB, USP43, HES1, ARRDC3, UBE2O, NAT9, RPS12, SLC38A2, DNAJC2, AGTPBP1, TUT1, SLC1A3, RPRD2, CAMK2G, ANKRD10, PPFIA3, SUZ12, INTS2, STARD13, ARL4A, SECISBP2, AFF1, AHDC1, GRIK2, SERTAD3, SETX, CEP192, DAGLB, LONRF3, SMARCD3, MAPK8IP3, FBXO10, KANSL1, EPHA2, LIME1, ZBTB21, AUTS2, ZGRF1, CHD1, TMEM170A, SETD5, WDR47, FBXL6, ZNF274, WDR59, SEMA3A, KDM6B, NFKB1, GZF1, ZNF432, DENND4B, ANAPC4, MEIS2, USP19, ACVR2A, AP4B1, ELOC, VPS54, KIAA1217, PRPF39, RSRP1, USP37, PLEKHG2, TSPYL2, ZNF251, KATNA1, ELF3, CLCN2, CEP95, SETMAR, TTBK2, RDH10, BANP, FNBP4, FHIP2B, ANKZF1, GLYR1, ZNF263, PPARGC1B, ZCCHC10, NUAK1, TOPORS, IL4R, TRAPPC10, LDLR, AMMECR1L, TUFT1, KIF21A, VARS2, TOB1, KCTD1, EMSY, HERPUD1, THBS1, CC2D1B, ACAD9, ETV6, SLCO4A1, NGLY1, WSB1, CYTH1, CSPP1, ZC3H4, ZDHHC8, ZZEF1, TRIM8, GADD45A, RABGGTB, RICTOR, FNDC3A, FIGN, CEP164, MED27, ZFX, IER2, ZKSCAN4, PIGA, KCNK5, CRY1, PAXBP1, CLOCK, RREB1, TNKS, GORAB, ZNF579, RIC8B, RXRB, SSH2, ZNF75A, HERC2, TRAF5, LRRC14, NUP50, TTC14, HDAC10, PLSCR4, DENND2B, ZNF45, ENC1, ZNF335, ABTB1, HBEGF, SNX16, MBNL1, CPNE7, PHYKPL, TUBG2, ZCCHC8, ADA, ZNF566, RBMS1, BICC1, ZNF530, ZNF714, BRD1, CPEB2, ABCD4, FASTKD4, NAXD, GAREM1, FBXL15, NFKBIZ, TNRC6B, TUBGCP6, PER1, TUT7, GLUL, PDE8A, PTBP2, TJP1, USP38, PLXNB1, KMT2C, TRIM33, CEMIP2, IRF1, USP9X, PHF21A, USP21, HBP1, MIDEAS, RNF111, ZNF445, NOD1, TASOR, FST, ARIH2, ZEB2, CAPRIN2, ELF1, RSRC2, TBC1D22B, CCN2, ZBTB48, APTX, TMEM131, PTCH1, ZNF317, HUWE1, MAP3K12, F3, GFPT2, ZNF764, SIRT1, FDPS, RUBCN, ATXN2, CRAMP1, NAV2, GLCCI1, OSBPL7, TRIM26
Column: mmc2.xlsx-FINAL_Table_S2-GENE
Caption: (NaCl 100 mM) cells in the presence or the absence of SB203580 (Figure 1; **Table S2**)  Table S2. Stress-Induced Alternative Splicing Events Modulated by p38 and SKIIP, Related to Figures 1 and 4

Genes (33): CASP2, MAP4K3, PKM, GAPDH, MAP3K7, MACROH2A1, MINK1, CFLAR, CBX4, STAT3, MCL1, CCND1, FAS, DIABLO, CASP9, BIRC5, LATS2, MAP4K2, CHEK2, BMF, FST, NUMB, GADD45A, RAC1, CCNE1, PHF19, NOTCH3, OLR1, BCL2L1, LMNA, FBXO32, PAX6, APAF1
Column: mmc3.xlsx-Sheet1-Oligonucleotides_used_for_construct_generation
Caption: exons, as well as by qPCR using oligonucleotides covering exons and exon junctions (see **Table S3**)  Table S3. Oligonucleotides Used in This Study, Related to the STAR Methods

Paper: PMC6484779
